Paper: PMC12220662
Source: Rummagene, which extracts columns of genes from supplementary tables. Genes are given as human symbols even where the study used another organism, and not in the table's order.

Column: 13098_2025_1792_MOESM2_ESM.xlsx-Table_S3-Unnamed_2
Genes (71): IL17C IL10RB TGFA IL13 CD5 IFNG KITLG TNFSF12 IL10 TNF LTA CCL11 CXCL11 IL4 CCL25 IL10RA TSLP IL5 CD40 CXCL6 CCL23 LIF IL18 HGF CD6 CXCL9 DNER FGF19 IL6 CX3CL1 TNFRSF9 TNFSF14 TNFSF10 ARTN IL12B CCL13 CCL20 NGF NTF3 IL22RA1 NRTN AXIN1 ADA SLAMF1 IL20RA TNFSF11 IL2RB CD244 CCL7 TNFRSF11B IL2 SULT1A1 S100A12 CDCP1 OSM CXCL10 CD274 LIFR SIRT2 CSF1 CST5 CCL8 CCL28 CCL2 CCL19 IL7 IL17A CXCL1 CXCL5 MMP10 CCL4

Column: 13098_2025_1792_MOESM2_ESM.xlsx-Table_S3-Unnamed_3
Genes (91): IL7 LIFR SLAMF1 FGF19 TNFSF10 IL33 IL5 IL10RA IL15RA IL12B GDNF CXCL10 LTA IL13 MMP10 CXCL1 VEGFA KITLG STAMBP NGF CX3CL1 CCL23 IL2 CCL3 CCL13 CXCL8 CD6 TGFA TNFSF11 IL20 TNFRSF11B IL6 CD5 SIRT2 IL4 CCL8 FLT3LG CST5 CDCP1 TNF CASP8 CCL2 CCL11 CXCL6 FGF5 IL18R1 CCL4 NTF3 DNER IL22RA1 IL17A IL10RB IL24 CXCL9 EIF4EBP1 TNFRSF9 OSM CCL28 CCL25 S100A12 ARTN MMP1 FGF23 NRTN IL10 TNFSF14 SULT1A1 LIF IL18 IL1A TSLP AXIN1 ADA FGF21 CCL7 IFNG PLAU TGFB1 IL17C CSF1 CCL19 CCL20 IL2RB CXCL11 TNFSF12 CXCL5 CD40 CD274 HGF CD244 IL20RA

Column: 13098_2025_1792_MOESM2_ESM.xlsx-Table_S17-Unnamed_1
Genes (5): PF4 CSF1 TGFA TNFSF12 IFNG

Column: 13098_2025_1792_MOESM2_ESM.xlsx-Table_S19-Unnamed_2
Genes (5): TNFSF12 CCL4 CSF1 IFNG TGFA
